Paper: PMC10668032
Source: Rummagene, which extracts columns of genes from supplementary tables. Genes are given as human symbols even where the study used another organism, and not in the table's order.

Column: dmm-16-050208-TableS3.xlsx-Target_Genes-Genes_highligthed_in_yellow_indicate_additional_Shared_tumor_targets
Caption: Click here for additional data file
Genes (495): PARD3, CALM1, GTF2I, HOOK1, BRINP2, COMMD10, B3GAT1, GBX2, BAMBI, ABCA8, MAML3, TRMT11, TMTC2, KREMEN1, VASH1, MAT2B, RYR3, MTPN, UNC5C, USP24, GPR39, GALNT17, SH3RF1, RNF113B, MTRR, SLC7A11, DAOA, SYT1, RASGRP3, TNS3, UST, TOX3, HS3ST3A1, PDE4DIP, CGNL1, DLGAP1, AQP4, PITPNB, DYRK2, NRG1, BCL2L14, NARS2, SEC16B, HOXB1, FEZF2, STARD4, FER1L6, MYOM2, EPHA4, ACTR3B, FGF10, EYA1, NR2F1, ZNF608, MREG, ARHGAP10, CHCHD3, SHROOM3, ERG, PPIF, RASEF, BMAL1, MPPED2, GAS1, PDE4D, NRP2, MSI1, PYGO1, TCF12, RBFOX1, ADAMTS15, CORO6, NBPF1, SHISA2, RCN1, NTRK2, AAGAB, IRS1, ZNF462, IL15, HDAC9, KIAA0513, CPN2, CDH11, PDE7B, SKAP1, DCC, KLHL14, UQCRFS1, PLK2, B3GALT2, ATE1, THSD4, SNX19, SETBP1, C3orf38, CCBE1, MEOX1, MYCN, LARGE1, NCKAP5, FOXD1, ACTBL2, DMRT3, SRBD1, DAB1, PBX1, MPDZ, GSDMC, SNCAIP, CDKL1, FRMD4A, TPGS2, MBD2, ZNF236, UFM1, JAZF1, ETV6, VAC14, ARID2, FREM2, PRPS1L1, RAG2, TGIF1, IGFBP7, PDGFC, CHD1, SLC14A2, FOXC1, EPB41L3, TNIK, CRB2, DHX8, ZFAND3, SMAD3, FOXI2, DMRT1, CDH7, ETAA1, GMDS, DMAC1, ARID1B, ZFP36L2, COBL, SLF1, FGFR2, PDIA5, HMGA2, SDHAF3, ROBO1, ITGBL1, ZNF654, SLC5A9, AGTPBP1, SLC15A1, BMPER, SOBP, RIN2, CBLN4, DACT1, CYRIA, SIX1, ASAP1, STAU2, RAB20, CDH13, RETREG1, DAPL1, DDR2, NUAK1, PCDH18, WT1, CYSLTR2, EPHB1, RYBP, GLCCI1, CADM1, ATXN1, CDK5RAP2, PARD3B, RBM20, SIX6, COL13A1, PABPC4L, NR2F2, CTSO, ATP8A2, TRAPPC10, EXOC4, PLXNA2, TMEM72, IMMP2L, CDK15, ETS2, MYO10, MCTP2, LMAN1, STK24, NOBOX, AUTS2, TMEM100, PSMG1, RFPL4B, MEIS1, TMCC3, NRSN1, PRTG, RORA, AFF3, NR3C2, STXBP6, PLEKHG1, HRH4, GMPR, TMEM174, AMOTL2, CREB5, LRRN1, ZNF503, COL14A1, GAP43, MYLIP, FGF12, ST6GALNAC3, ITGA8, SPRED2, TSHZ3, MGAT5, AGPAT3, KCNMB2, SCAMP1, FBXO31, TBL1XR1, DACH1, MDGA1, CENPW, ARPP21, LDLRAD3, ETV1, ANGPT1, TNFRSF19, SLC39A11, CSTF2T, PSAPL1, CEP83, CDKN3, SLC45A1, CD34, NKAIN3, CASP12, HNRNPA3, NPVF, ENOX1, IFNK, CGGBP1, SIX4, SHOX2, FGF14, NRP1, EMCN, FAM20A, PANK3, FOXD2, MYL10, LYZL1, AFF1, TUT7, PCTP, FOXL1, TCF4, SLC4A3, CBR4, NTPCR, MGST2, KLF3, C1QTNF7, SMAD7, MUC16, ST6GAL2, SOX11, SPRY2, CRACR2A, ALDH1A2, IRF2BP2, KRR1, ARL5B, FOXG1, PDZRN3, FAM174A, ZMIZ1, NUDT12, FOXP1, LSAMP, OSR1, LTBP1, TAC1, PAPPA, PHLDA1, HTR2B, IYD, PLCE1, RAD51B, MN1, ITGB1, NTM, CUX1, MSRB3, GFRA1, TTC28, ST6GALNAC5, SIL1, CTNNB1, MIPEP, TCIM, CDH26, RAB12, KHDRBS3, NREP, PLXNA4, FMN1, UBAP1, PTPRC, FRMD4B, SALL1, TSC22D2, ZFAT, SMYD2, CHN2, CNTN3, ELAC2, PARP11, TMEM38B, TMEM200C, DAPK1, CDH2, HAS2, NSMAF, LHFPL2, PFN2, ATP11B, MTX2, ERC2, NPS, LYPD1, PRL, TBC1D7, GJA1, TCF21, ICOS, LRIG3, ZFP36L1, RPS24, HS3ST2, DPYSL3, RNASEH2B, PYDC2, C8B, TLE1, SIX2, ESRRB, PTPN14, TEAD1, PDGFD, PDHA2, CD83, CDKAL1, CACHD1, RERE, SCARB1, CNIH3, JRKL, ZNF521, KCNJ15, FGGY, SEMA6A, CITED2, SORL1, FRG1, FLRT3, CDH6, JAG1, CXCL12, ZNF217, H3-5, RAB3C, PON1, DOCK4, SVIL, FZD7, MMD, TLE3, SMARCA2, NRXN1, SLIT3, MCTP1, DUSP10, POU5F2, ABRA, USP47, BCAS1, KIAA1217, SLC24A3, UACA, KCNC2, MSRB2, EPHA3, MTSS2, OPRM1, TANC1, JARID2, DMRT2, SOX2, ERCC4, TOMM20, BICD1, PPP2R3A, CDH5, KIRREL3, POLR2M, PTPRM, ARRDC4, COX6A1, EFNA5, SOX4, PRPF18, AGAP1, PTTG2, DNAH14, CNKSR3, DENND5B, KANK1, SNTB1, TOX, DTNBP1, TMEM65, SRP14, RDH10, CHST9, CHST15, DUSP26, GXYLT2, RAB27B, NR5A2, STK32A, SCML4, PPP4R2, EBF3, BMP4, GGH, SNX2, TTC32, PLPP3, NT5C1B-RDH14, ALK, WDR11, MAD2L1, CD180, MBP, CABLES1, HES1, FER, IRX3, ZNF516, FAT4, LMX1A, ETV5, PPP1R9A, AFAP1, LRRTM1, GATA3, SOX9, SH3RF3, LMOD3, OXR1, VEPH1, MARCKS, EDEM1, NFE2L3, RAB28, PRIM2, DENND1A, MGMT, TPK1, UNC5D, APPL2, LRRTM2, SSH2, PTPRG, PCARE, EYA4, ASXL3, NOVA1, EFNB2, ATP2B1, LRRTM3

Column: dmm-16-050208-TableS3.xlsx-Target_Genes-Unnamed_2
Caption: Click here for additional data file
Genes (391): OARD1, ZNF236, HOXA4, PTPA, RAB20, SMYD2, H2BC21, EMP3, NREP, TP53, SLIT3, JDP2, IPCEF1, SMAD7, POLR3A, SHROOM3, PCDHGC5, MYL10, KIF2C, SLC14A1, ARHGEF10, HOXB4, AFF1, TOMM20, PSMG4, GPAA1, PRRT3, MAFA, ETAA1, WRAP53, OR4D9, C14orf93, C2orf42, POLR2M, ATG7, TMEM174, ZMIZ1, PANK3, CYP2W1, H2BC5, SKAP1, MRPL54, RPS14, RDH10, DEPTOR, DSE, ZAP70, C1orf54, TMEM170B, RBM38, MVB12A, H2BC9, NEURL1B, INAFM1, SIX1, ZFP36L1, SPAG6, FGD2, FEZ1, PLEKHG1, PFDN1, BOLA1, ZNF706, BORCS8, RNF113B, PLK3, NSMCE1, RPS9, H4C7, ZNF496, ITGA8, PKDCC, BIRC3, DYNC1H1, RPL23A, HOXC5, EEF2, PRSS8, TRABD2B, PGPEP1L, SLC66A1, TBC1D8, ZC3H10, SERTAD1, VASH1, TMEM94, ID4, SCARB1, CLEC16A, SCML4, NRF1, EML4, ZNF703, ARMC3, WT1, PPIF, MND1, TEX2, PSMB10, H3-3B, PSMB5, TRIP10, NUDT3, DUSP1, GSE1, CYP17A1, MPPED2, NR2F2, PRPF4, HOXB2, CLTA, SULF2, CBR4, RBM20, CA11, DHRS3, JUNB, STK24, ARL14EP, CATIP, PPRC1, H3C12, TRIM2, ANKRD13B, ZNF778, CDKN1A, DERL1, CNTFR, MTCH1, BCL6, SPATS1, HOXA6, ZNF22, MLPH, KRR1, NR1D1, TNS1, SRSF3, ZFP36L2, LACTB, FUS, ZNF516, CXXC5, KIAA2013, VEZF1, JARID2, MSI2, DIAPH1, ABL1, TAF5, FOXL1, DNAJC22, HSPA1B, PHLDA1, PLEKHF1, HRH4, HOOK2, RNF34, MICALL2, PPY, H2BC17, SALL1, ERG, ITPA, SLC25A25, NCOR2, CNKSR3, MSRB2, C6orf47, UFC1, EPHB3, MAGEF1, HRAS, TRIM43, GPR146, SIRAL1, MGAT1, FGFR2, ANKRD6, BACH2, ECE2, WDR5, ANKRD11, HIF1AN, BAHCC1, RFLNA, CUX1, OSR1, FAIM2, PLEKHG3, ESRRB, ZC3H3, ZNF763, MTMR2, TMEM63B, ADAMTS4, LHFPL2, BST2, HOXA2, MADD, COPS5, SLC45A1, RFXANK, ATP6V0C, MAML3, APOBEC4, MPV17L2, LEF1, TGIF1, BRD2, FOS, ODR4, SLC35G6, PPP2R1A, MGST2, PCBP1, SOX4, TXNDC11, SLC35D4, HOXA5, COL6A3, CCDC85C, PIP4K2A, FAM120B, RAB34, HOXB5, IGF2, ATP5IF1, KLHL8, CHAF1A, MPP2, HOXB1, FARSB, SPRING1, SH2B2, MYLIP, CKAP4, BMI1, KBTBD11, WDFY2, TPM1, HNRNPC, SLC25A17, RXRA, SLC6A12, H3C7, NEDD9, RAX2, PFAS, SCAMP1, ITGA3, RARA, HOXD8, NDUFS2, GAS1, CIBAR2, PHYH, PARK7, FAM174B, TREML4, TANC1, H2AC4, GRAMD1B, DBP, CTDSP2, MSL1, COTL1, IGF1R, SLC39A1, MAML2, NTMT1, ZNF217, SRP14, PTGES2, TEAD1, C19orf73, DTNBP1, CA14, NKRF, FGGY, IRF2BPL, ASMT, NFE2L3, INPP5F, H2AC8, RAD51B, CREB3L4, SIX4, GFOD1, BMF, EXOSC4, SPTB, IRF2BP2, RAI1, SIX2, PSD2, PKNOX2, HOXC8, H2AC6, UBE2H, ZNF608, HIF1A, RRAGD, MBOAT1, SHISA2, CTC1, ERN1, CLMP, PCBP4, VPS13D, PTPN14, H2BC18, ADD3, SAE1, MTPAP, OSBP, TMBIM1, ANXA2R, SKAP2, ARL4D, WBP1L, STAU2, SOBP, BORCS8-MEF2B, SH3RF1, KCNJ15, PI16, TLE3, CHD2, ZFP36, STARD4, ABCA1, MEOX1, MEIS1, GPR61, CLIP3, ING1, FOXD1, FANCC, UNCX, PRSS36, NEU1, SPEN, ANKRD36C, USP24, MAD2L1BP, HIP1R, HOXB3, MAT2B, MRPL23, HES1, ST6GALNAC2, CPN2, PRL, ESYT1, PRKAR1A, COLGALT2, SRBD1, SDC2, ELK4, SH3RF3, RASSF10, APH1A, PEX12, IFNK, GNL1, GPR108, MEAK7, CRELD1, PTMA, PAX2, H3C2, LAPTM4A, LMBR1L, STARD7, CABLES1, KLF10, HOXA3, CCDC182, TARBP1, HOXC6, ZNF433, AJUBA, RERE, TRAF3IP2, UBC, H4C8, SEMA3B, PDGFA, CDON, IFI27L1

Column: dmm-16-050208-TableS3.xlsx-Target_Genes-Unnamed_5
Caption: Click here for additional data file
Genes (391): WNT5A, TNRC6B, MXRA7, RITA1, ITPRID2, DUSP5, TMEM138, PTPN7, TXNDC2, SMNDC1, CBX7, LY86, ALDH8A1, ARHGAP35, PISD, ARFGAP3, SMOC2, SEC11C, SPATA13, SSH1, C1QTNF9, MIDN, WNT7B, BTG1, ERAP1, ATF7-NPFF, LRMDA, PPCDC, MCHR1, TBC1D7, DACT2, LMNB1, FOXO1, RHOU, AQP12A, TIPARP, ENDOD1, CCN6, COPZ1, DOCK9, MDK, TOB1, UQCR10, LUM, ZIC2, BICDL2, ADAMTS15, ABCC8, HIVEP1, ZNF710, PHLPP1, AEBP2, S100A10, CHST15, TBL1XR1, SUOX, MINK1, CARMIL1, ARL6IP6, PRKCH, PACSIN2, LYPD6B, PDE6H, CLIC5, AQP2, NR3C1, RHBDF2, GAS6, ZBTB1, EFNB2, LITAF, CHRNA9, TNFRSF8, FOXO3, ZBTB16, BACC1, TRMT5, ATF4, PRPF40B, SGK1, ITPKB, ATXN1, LY6G5C, KERA, ADGRF1, USP17L3, GADD45B, ATP5F1A, SINHCAF, FLI1, PTPRO, DTX1, ARHGAP42, MRPS18B, SUN2, H4C12, BCL11B, FNDC3B, FMO1, KCNAB3, CAB39L, NXPE2, CDADC1, ETS2, HCFC1R1, BTN3A2, ZNF532, MRTFA, SLA, GHSR, FOXH1, PDGFB, SSH2, NUP50, ST6GAL1, XKR7, VWCE, ABHD2, CYP26A1, TRIM8, KLF7, RASA3, GREM1, DPH1, CCR7, FMO2, LYSMD4, THBS1, CAPN2, GNG2, POLR2H, TSC22D1, PLD2, IL1R1, MED29, KCNJ11, THBS2, SGSM3, MYOF, ARL6IP5, FTH1, IL1R2, PTCRA, LIMK2, VEGFA, SLCO5A1, MICAL2, TNFRSF1B, SCYL1, HOXB8, RAB5B, PIK3C2G, RFX3, TMEM114, TNS2, UBA3, PLA2G6, TBCC, SLCO1C1, SRR, SARNP, CD34, PRR5L, NPIPB11, PSMG1, ZHX3, RLBP1, IL17F, FRMD8, KRTAP15-1, CORO1C, ZNF563, SUFU, ALOX5AP, DNAH17, TXNIP, CCM2L, MCM5, FBRSL1, BMAL1, MB, FOXP4, HINT3, ZNF750, KRT24, TMCC3, SMARCA2, TIMP3, COL4A1, BCAS1, IL19, IFT81, AMOTL2, CD300LF, IRAG1, PKD1L1, LAMA3, ZEB2, PSMD13, RBFOX2, NCAM1, RGCC, RTN4RL1, ETFBKMT, NCOA7, TYMP, SYN3, KCNMB1, FOXK2, REP15, SMYD3, TCF20, CSNK1A1, VWA8, H3C4, ITGA2, FRMD6, GNAI2, MBNL1, UBAC2, TRMT1, ARHGAP26, KLHL25, SLCO2B1, NARS2, HLA-B, RHOH, NAV1, DENND5B, FYN, WNT4, BUD13, MICALL1, EIF1, RAB13, SLC16A13, PRDM15, C1QTNF6, C16orf54, PHACTR1, GRAP2, JOSD1, QTGAL, NNMT, COPS8, LAT, IFITM3, PPARA, NUFIP1, LDLRAD4, RIPOR2, IPO9, MFNG, GLIS3, PDE3A, MEDAG, DPM2, SERP2, GTPBP1, HNRNPA3, TMEM119, ZBTB44, CYB5R2, RERG, GNG7, AKAP13, ADTRP, KCNJ1, CACNG5, SCGN, SCO2, PPP4C, PRKCA, FCGR3A, CBX8, IER3, MED13L, PTCD2, NKIRAS2, HIC1, CACNG2, TPBGL, ARHGEF3, GDF11, ATP13A3, C22orf23, TNFAIP3, RNF144B, PPFIBP1, KRT17, MIMS1, TNFRSF1A, ARF6, TRAF6, CNP, FOXP1, LRPAP1, FNDC3A, CRTC3, HES7, EPS8, RPS19BP1, RPS6KA2, DAPK1, IYD, HLA-DRA, TGM2, DDR1, EDN1, CCDC9, SMIM2, SFMBT2, SOCS1, SLC15A1, VPS37B, ACSM1, GMPR, GNS, H2BC14, DAGLA, RRP7A, KRTAP19-1, DHX40, TNS3, ARID1B, CCND1, DUSP8, CRTAM, CADM1, RAG2, BAIAP2L2, NPFF, TMEM217, SORL1, PIK3IP1, NID1, KDM6B, SSR3, RREB1, CDC50B, BCL2, LIF, SMARCE1, CDC42EP1, SYT7, MANBAL, NCR2, LYZL1, PIM1, KLF6, DESI1, QKI, LGALS2, TWIST2, ETS1, NTM, STUM, POPDC2, TASOR, DNAJC14, RPS24, RASAL1, SLC2A4, PSMB6, CTSB, DDX10, DEPDC5, H2AC14, NFAM1, NACC1, ACKR3, CTR9, TREH, RPL7L1, IL20, FRMD1, DGKZ, PCCA, NPAS2, PCSK6, RAB31, KCNJ8, RYBP, FAM20A, LDHAL6B, PRDM1, RAB44, SHMT2, PLCZ1, MAB21L1, HMOX1

Column: dmm-16-050208-TableS3.xlsx-Target_Genes-Unnamed_8
Caption: Click here for additional data file
Genes (431): RNF112, FEZF2, TNNC2, CCDC8, NEURL1, FUZ, BMPR1A, BCL2L1, PTPRM, PLRG1, ACOX2, USP31, REV1, ELOVL3, PRTG, PDZD2, ATP6V0E2, ZNF311, TTC23L, ASXL1, ARL3, BAIAP2L1, RP1L1, IRX3, FAM171A1, FOXC1, YIPF2, COMMD10, CPA5, CECR2, PALLD, CARM1, SLC44A3, NBL1, EID1, RETREG1, OLFM1, DPYSL4, MUSK, CAPN12, ARFGAP1, ASB4, JUN, MAP2K5, CLIP4, CER1, CILP, CDH3, OTULIN, BTBD16, BEGAIN, PRKCE, MSI1, TMEM100, PSMB7, GPCPD1, EPCAM, BHLHE40, KLF3, INPP4A, LSG1, WASF2, TLR10, SLC4A3, SNTG2, FOXK1, SALL2, DIP2C, UNC5B, GINS2, STOX1, NEFM, PLPP3, LCLAT1, TCF7L1, SDF2L1, KLRK1, SFRP1, MYH13, ASCC1, ZNF775, PRKG2, PTP4A3, COX7A2L, AGAP1, GMDS, HOXC9, NFE2L1, MED25, BRI3, SLC25A42, COX6A1, MSC, NOL4L, PON1, RAPGEF5, NFATC3, FOXD2, ARPC1B, CFAP298-TCP10L, KBTBD2, OTOS, TMEM178A, ZNF250, RNF212, TUBE1, RPP40, CLSTN2, CBFA2T2, RPL31, COMMD5, ARRDC4, NBAS, KDM4A, FZD7, HAAO, ANGEL1, BMP7, DCAF12, PHC2, AASDH, SLF2, TACC2, KANK1, SMIM18, PIK3C2B, NPTX2, IGFBP5, AFF3, CEP135, AOPEP, DYNC2I1, GTF3C1, PLPBP, HEXIM2, CFAP77, PPP1CB, CXCL8, ADGRA2, RPS24, BET1, LLPH, PTPRF, FBXO31, SOCS1, DEGS2, TSSK1B, GPR39, PPIL2, THNSL2, NFIL3, SSBP3, NOLC1, PTTG2, LGALS14, CCDC3, CAPZB, FAM107A, NRP2, APOB, TRMT11, CDKN2AIP, MKRN1, OR51E2, TRMT5, ESRP2, RMDN2, ST6GAL2, CDK15, LY6H, KLRD1, MAD1L1, CDKL1, NKAIN3, VILL, PITRM1, CPA1, MTBP, NEK6, AP5Z1, DEF8, MICOS10, RMP64, SPON2, TYW1, NDUFS7, MAF, AHDC1, RAVER2, VWF, PIAS4, CACHD1, CMIP, CTDSPL, RAB11FIP1, AFAP1, ATP1A1, ZMYND11, GLOD4, ELFN1, RGS10, ETNPPL, MFHAS1, NOBOX, AVL9, TIAM1, PDPK1, NR2F1, SHC2, TNP1, HOXC12, KLF16, ANO2, DMRT1, IGDCC3, NFIB, KIF26B, ITPR1, PGAM1, WWOX, TBX15, RIN2, LEUTX, SPC24, KCNK15, ROR2, GTF2I, TMEM18, RASSF6, TAX1BP1, CSGALNACT1, STRA6, DLC1, AQP7, SLC27A1, CRISPLD2, SMAD3, LDB3, DYRK1B, FRG1, PKP4, UBAP1, SHC4, LPAR1, ETV4, GPR20, ECH1, SKOR1, NRXN1, HOXC10, SIL1, CCNI, MKI67, OSBPL6, ABCA9, NKD2, LRRTM2, GPC4, TNFRSF19, PARP16, RFK, GTF2IRD1, ERMP1, SH2D4A, BARHL1, SBDS, SMIM36, PDGFC, NKAIN4, SPAG17, UBXN6, EQTN, MYO10, TGIF2-RAB5IF, ATL2, NDUFB9, TLR4, ZIM2, TRIL, METTL3, RPA3, DPF1, SP6, ADA2, CSNK1A1, PFKP, DMRT2, ABLIM1, CLDN23, HOXD9, MACROH2A2, BOC, ALPK2, PLVAP, TTC32, EYA1, FREM1, RGPD3, CPLX1, GPATCH8, CLVS1, LPIN1, TFAP4, TSHZ2, GBX2, RAI14, SUMO1, CEP41, TCF4, DENND2A, PRKRA, CLDN24, OR1M1, WDSUB1, ACTN4, COL13A1, GNL3L, DDX1, PLA2G15, CBX1, GDNF, NXN, ETV5, NPVF, CPN1, DENND3, BRF2, ZNF765, GAS2, MPDZ, LGALS16, EFNA5, OLFML3, MYH8, PROM1, CREB5, PGLS, COL1A2, SH3PXD2A, FBXL14, SNX10, PRXL2A, CNEP1R1, COA5, ZNF423, HOOK1, PLCG2, HEXIM1, TSPAN14, SLC45A4, AP1G2, DAPL1, IGFBP2, CYLD, JAZF1, CPA4, MRPL37, EID2B, HOXC11, MSH6, TRIM8, KIF2A, ZCCHC24, DDIT4, TNS4, SLC28A1, TPO, DDX50, SIDT1, TGOLN2, C16orf78, NXNL2, UBAP2, KMT5C, ENC1, COL25A1, DPP6, CHD7, EYA2, ATE1, LYRM4, GJD4, CAPN13, CDC42EP3, SNTA1, DMAC2L, MTSS1, RBPMS, C2CD4C, SREBF1, SIPA1L3, IL17B, CDH11, PLB1, REC8, TUBB3, MUC16, ADAM7, USP10, GRK5, ITIH6, VIPR2, SPRY1, TUT7, MYCN, DCP2, ACKR3, CDC50B, MYMK, CALM2, SLC47A1, TPX2, PPP1R26, BIN1, KCNH2, GNB5, PPIA, DNASE1L3, BMPER, CAPS, GATAD2A, ARHGEF18, AUTS2, YY1, CASD1, PDK4, TRMT9B, ASIP, POU5F2, DDX31, GTF2E1

Column: dmm-16-050208-TableS3.xlsx-Target_Genes-Unnamed_11
Caption: Click here for additional data file
Genes (91): ZMIZ1, RBM20, MAT2B, SMYD2, NREP, IRF2BP2, ITGA8, USP24, GAS1, KCNJ15, STAU2, RERE, ZNF608, IFNK, ESRRB, SH3RF3, RPS24, RDH10, ZNF516, WT1, HRH4, SH3RF1, HES1, TANC1, KRR1, MSRB2, STARD4, SHROOM3, NR2F2, OSR1, TLE3, MPPED2, SIX1, PANK3, RNF113B, SLIT3, HOXB1, ZFP36L2, ZNF236, VASH1, SRBD1, SMAD7, FOXD1, LHFPL2, DTNBP1, MAML3, PRL, AFF1, RAB20, TMEM174, TEAD1, ERG, JARID2, CNKSR3, MEOX1, NFE2L3, TOMM20, CPN2, CABLES1, STK24, SIX2, ETAA1, SKAP1, SRP14, TGIF1, MYLIP, SCAMP1, FGFR2, SLC45A1, FOXL1, PTPN14, PHLDA1, PPIF, RAD51B, SIX4, SCML4, ZNF217, SHISA2, CBR4, SOBP, FGGY, MYL10, MGST2, SOX4, SCARB1, MEIS1, CUX1, SALL1, ZFP36L1, POLR2M, PLEKHG1

Column: dmm-16-050208-TableS3.xlsx-Target_Genes-Unnamed_12
Caption: Click here for additional data file
Genes (32): CADM1, PSMG1, AMOTL2, RAG2, TNS3, IYD, CHST15, HNRNPA3, FAM20A, ADAMTS15, DAPK1, TMCC3, BCAS1, ETS2, ARID1B, SLC15A1, CD34, BMAL1, TBC1D7, DENND5B, LYZL1, NTM, RYBP, GMPR, ATXN1, SORL1, NARS2, EFNB2, TBL1XR1, SSH2, FOXP1, SMARCA2

Column: dmm-16-050208-TableS3.xlsx-Target_Genes-Unnamed_13
Caption: Click here for additional data file
Genes (66): TUT7, EYA1, MPDZ, CDKL1, FOXD2, ETV5, DAPL1, BMPER, GMDS, JAZF1, CDK15, AFF3, COX6A1, DMRT1, RIN2, SMAD3, TMEM100, LRRTM2, NRP2, CACHD1, FBXO31, GTF2I, KLF3, IRX3, TNFRSF19, PTTG2, CREB5, COL13A1, NPVF, HOOK1, CDH11, ST6GAL2, PTPRM, GBX2, COMMD10, GPR39, AFAP1, PDGFC, POU5F2, NOBOX, EFNA5, MYCN, NKAIN3, NR2F1, MUC16, FOXC1, DMRT2, TRMT11, NRXN1, AUTS2, PRTG, UBAP1, SLC4A3, MSI1, FZD7, PON1, MYO10, TTC32, TCF4, ARRDC4, FRG1, AGAP1, ATE1, FEZF2, SIL1, KANK1
